Source: Rummagene, which extracts columns of genes from supplementary tables. Genes are given as human symbols even where the study used another organism, and not in the table's order.

Genes (912): A2M AASDHPPT ABAT ABL2 ABLIM1 ACAA2 ACBD7 ACSL1 ACSL6 ACYP1 ADA2 ADAM17 ADAM22 ADAM28 ADAM9 ADCYAP1R1 ADD3 ADGRG1 ADGRV1 ADORA3 ADRB2 AGT AGTPBP1 AHCYL1 AHCYL2 AHI1 AIF1 AIF1L AK4 AK5 AKAP13 AKAP6 ALDH1A1 ALDH2 ALDH6A1 ALDH9A1 ALDOC ALOX5AP AMPH ANKRD40 ANLN ANOS1 ANP32B AOAH AP1S2 APBB1IP APCDD1 APLP1 APOC2 APOD APOO AQP4 ARHGAP25 ARHGDIB ARHGEF9 ARL4C ARRB2 ASNS ASPA ASRGL1 ASTN1 ATF3 ATF6 ATL1 ATP13A3 ATP13A4 ATP1A2 ATP1B1 ATP1B2 ATP1B3 ATP2B1 ATP5IF1 ATP5MF ATP5MJ ATP5MK ATP5PD ATP6V0A1 ATP6V1A ATP6V1D ATP6V1G2 ATP6V1H ATP8B4 ATRNL1 B3GALT2 B3GNT5 B4GALT1 BAALC BASP1 BBOX1 BBS2 BCAS1 BCL2A1 BEX1 BEX2 BEX3 BEX4 BEX5 BHLHE40 BHLHE41 BLCAP BLNK BMP2K BMPR1B BSG BTAF1 BTBD8 BTG3 C12orf75 C1QB C3 C3AR1 C5AR1 CABLES1 CADM1 CADPS CALB2 CALM1 CALM3 CAMK2D CAMK2G CAP1 CAP2 CAPN2 CAPN3 CARMIL1 CAT CBR1 CCK CCL2 CCL3 CCL3L1 CCL3L3 CCL4 CCL4L2 CCNH CCP110 CCR1 CCSAP CD200 CD4 CD53 CD68 CD74 CD83 CD84 CD86 CD9 CDC42EP4 CDH13 CDK14 CDK19 CDKL5 CDKN1A CDO1 CDV3 CEP15 CFAP36 CFL2 CFLAR CH25H CHD1 CHD2 CHGB CHL1 CHN1 CHRDL1 CHSY1 CISD1 CKB CKMT1A CKMT1B CLDN10 CLDN11 CLDND1 CLEC7A CLIC4 CLIP3 CLPTM1 CLU CMAS CMTM6 CNDP1 CNN3 CNP CNR1 CNRIP1 CNTN2 CNTNAP2 CNTNAP4 COPRS COX5A COX7A2L CPE CPVL CREG1 CREM CRYAB CSF1R CSF2RA CSPG5 CSRNP3 CSRP1 CST3 CTNNA2 CTNNA3 CTNND2 CTSB CTSC CTSL CTSS CTTNBP2NL CX3CR1 CXCL14 CXCL16 CXCL2 CXCL8 CXCR4 CYBB CYBRD1 CYFIP1 CYFIP2 CYP4V2 CYRIA CYSTM1 DAAM2 DAB2 DAG1 DBNDD2 DCLK1 DDAH1 DHRS9 DIAPH2 DIO2 DIRAS2 DLG1 DLG2 DLX1 DNAJC12 DNAJC6 DNER DNM3 DNTTIP2 DOCK2 DOCK4 DOCK7 DOCK8 DPP6 DTNA DUSP1 DUSP6 DYNC1LI2 DYNLT3 EDIL3 EDNRB EFEMP1 EFR3A EGR2 EGR3 EIF4A1 EIF4A2 EIF4A3 EIF4E ELAVL4 ELF1 ELL2 ELOVL2 ENC1 ENO1 ENO2 ENPP2 ENTPD3 EPAS1 EPB41L2 EPDR1 EPHX1 ERBB4 ERMN ETF1 ETNPPL ETS2 EVI2A EVI2B EZR F3 FABP3 FAM107A FAM107B FAM167A FAM171B FAM184A FAM234B FAM241B FAM3C FCAR FCER1G FCGR1A FCGR2A FCGR3A FERMT2 FEZ1 FGD4 FGF1 FGF12 FGF14 FGFR2 FGFR3 FGL2 FHL1 FKBP5 FKBP9 FNIP2 FOLH1 FOLR2 FPR1 FRRS1L FSTL5 FXYD6 FYB1 FYN G3BP2 GAB1 GABARAPL1 GABBR2 GABRA1 GABRA2 GABRB1 GABRB2 GABRB3 GABRG2 GAD1 GAD2 GAS7 GASK1B GBP2 GDAP1 GFAP GGTA1 GJA1 GJB6 GLIPR1 GLS GLUD1 GLUD2 GLUL GMFG GNA13 GNAI3 GNB4 GNG11 GNG2 GNG3 GOLGA7 GOT1 GOT2 GPAM GPC5 GPM6A GPM6B GPNMB GPR183 GPR34 GPR37 GPR37L1 GPR75 GPRASP1 GPRC5B GPT2 GPX1 GRAMD2B GRIA1 GRIA2 GRIA3 GRIA4 GRIK2 GRIN2A GRINA GRK3 GRM3 GSK3B GSTA4 GSTM1 GSTM2 GSTM5 GUCY1B1 HADHB HAVCR2 HBEGF HCLS1 HEPACAM HEPN1 HERPUD1 HEXB HHATL HIF1A HIPK2 HLA-B HLA-C HLA-DPA1 HLA-DPB1 HLA-DRA HLA-DRB1 HLA-DRB4 HLF HOPX HPCAL4 HPGDS HSD17B6 HSDL2 HSPA2 HSPB8 ID2 ID4 IDS IER3 IER5 IFI16 IFI30 IFITM3 IFNGR1 IFNGR2 IFRD1 IGFBP7 IGSF11 IGSF6 IL13RA1 IL17D IL17RB IL18 IL1A IL1B IL1RAP INA INPP5F INTU IPCEF1 IQCK IRAK2 IRF8 ISCA1 ISCU ITFG1 ITGA6 ITM2C ITPR2 JAM3 KCNC2 KCNIP1 KCNJ10 KCTD12 KIF21A KIF3A KIFAP3 KIT KLC1 KLF10 KLF3 KLF6 KLK6 LAMP2 LAMP5 LAPTM5 LARP6 LAT2 LCP1 LCP2 LGMN LHFPL2 LHFPL6 LHX2 LIFR LIMS1 LIPA LMO3 LOC728392 LPAR1 LPAR5 LPAR6 LPCAT2 LRIG1 LRP4 LRRC3B LRRN1 LRRTM2 LY86 LYN LYVE1 LYZ MACF1 MAFB MAL MAN2A1 MAOB MAP1B MAP2 MAP2K4 MAP3K8 MAP4K4 MAP6D1 MAP7 MAPK10 MAPK4 MAPK9 MARCKSL1 MBP MCL1 MDH1 MDM2 MEF2A MFSD1 MGST1 MIOS MKNK1 MLLT11 MNDA MOAP1 MOB1A MOBP MORF4L2 MPEG1 MPP1 MRAS MRC1 MRO MRPL21 MS4A4A MS4A6A MS4A7 MSR1 MT1E MT2A MT3 MTURN MYO5A MYT1L NABP1 NACC2 NADK2 NAIP NAP1L3 NAP1L5 NAPB NCALD NCAN NCKAP1L NDFIP1 NDN NDRG1 NDRG2 NDRG4 NDUFA5 NDUFAB1 NDUFS5 NEBL NECAP1 NEDD9 NEFL NEK7 NELL2 NENF NEO1 NETO1 NFIA NFIL3 NFKB1 NHERF1 NLRP3 NME1 NMNAT2 NPL NPTN NPY NR2E1 NR4A2 NR4A3 NREP NRIP1 NRIP3 NRSN1 NRXN3 NSF NSG1 NSG2 NTM NTRK2 NUDT6 NXPH1 OGFRL1 OLFM1 OLFM2 OLFML3 OLIG2 OLR1 OPALIN OPCML OTUD1 OXCT1 OXR1 P2RY12 P2RY13 PAAF1 PABPC1 PAG1 PAIP2B PAK1 PAK3 PAMR1 PANX1 PAQR6 PAQR8 PARM1 PARP2 PCDHGC3 PCDHGC4 PCLO PCMT1 PCP4 PCP4L1 PDCD5 PDE1C PDE8A PDGFRA PDK4 PDLIM5 PEG10 PEG3 PELI1 PENK PFKFB3 PFN2 PGM1 PGM2L1 PHLPP1 PID1 PIK3C2A PIP4K2A PIP5K1B PITPNC1 PKP4 PLAAT3 PLAU PLAUR PLCB1 PLEK PLEKHB1 PLEKHH1 PLIN2 PLK2 PLLP PLP1 PLPP3 PLPPR1 PLPPR4 PLS3 PLXDC2 PMP2 PNMA1 PNMA2 PNMA8A PNP PON2 PPP1R1B PPP1R3C PPP3CA PPP3CB PRCP PRDX2 PRDX6 PREPL PREX2 PRKACB PRKCA PRKCB PROX1 PRXL2A PSAT1 PSD2 PTGDS PTGS1 PTGS2 PTN PTP4A2 PTPRC PTPRE PTS PXK QDPR R3HDM1 RAB34 RAB3C RAB6B RANBP2 RANBP3L RAPGEF5 RAPH1 RASGEF1B RBFOX2 RBP7 RCAN2 REEP1 REEP5 REL RELN RGMB RGS1 RGS10 RGS2 RGS4 RGS7BP RHOBTB3 RHOU RIDA RNASE1 RNASE6 RNASET2 RPH3A RTN1 RTN3 RUNX1 S100A1 S100A11 S100A13 S1PR1 SAMHD1 SAMSN1 SASH1 SAT1 SCD SCG2 SCG3 SCG5 SCIN SCN2A SCN3B SCOC SCRG1 SDC2 SDC4 SDCBP SEC61A2 SECISBP2L SELENBP1 SERINC1 SERPINB9 SERPINE2 SERPINI1 SFMBT2 SGIP1 SGK1 SH2B3 SH3GL3 SHTN1 SIGLEC10 SIRPA SKAP2 SKIL SLA SLAIN1 SLC12A2 SLC14A1 SLC18B1 SLC1A2 SLC1A3 SLC1A4 SLC24A2 SLC25A18 SLC25A4 SLC2A5 SLC30A9 SLC31A2 SLC38A1 SLC38A3 SLC39A12 SLC44A1 SLC44A2 SLC4A10 SLC4A4 SLC7A11 SLC9A6 SLC9A9 SLCO1A2 SLCO1C1 SLCO2B1 SLITRK2 SMAP2 SMARCC1 SNAP25 SNAP91 SNCA SNRPN SOCS6 SORBS1 SORL1 SOX5 SOX9 SP100 SPARCL1 SPATA13 SPOCK1 SPON1 SPP1 SPRY2 SPTLC2 SRGAP2 SRGAP2B SRGN SRI SSH2 SST ST18 ST6GAL1 ST8SIA3 STMN1 STMN2 STON2 STXBP1 SUB1 SUCLA2 SV2A SWAP70 SYAP1 SYN1 SYN2 SYNE1 SYNJ1 SYNPR SYT1 SYT4 TAC1 TAC3 TAF9 TAGLN3 TAL1 TASL TBXAS1 TCEAL2 TCEAL5 TCEAL7 TECR TF TGFBR1 TGFBR2 TGIF1 THEMIS2 THRB TIMP3 TLR1 TLR2 TLR4 TM6SF1 TMEFF2 TMEM144 TMEM14A TMEM176A TMEM47 TMT1A TMX4 TNFAIP3 TNIK TOMM5 TP53INP2 TPD52L1 TPM4 TPP1 TRAK2 TREM2 TRIB1 TRIL TRIM22 TRIM23 TSPYL1 TSPYL2 TSPYL4 TTLL7 TUBA1A TUBA1C TUBB2A TUBB2B TUBB4A TULP4 TUT7 TYROBP UCHL1 UGT8 UQCRHL USP53 VAMP2 VAMP8 VCAN VDAC3 VIM VIP VMP1 VSIG4 VSNL1 WASF1 WDR47 WLS WNK1 XBP1 YWHAB YWHAG YWHAH ZCCHC12 ZDHHC9 ZEB2 ZFP36L2 ZFYVE21 ZMAT4 ZNF267 ZNF331 ZNF385D ZNF483
Column: Table_3.XLSX-Sheet1-Supplementary_Table_7_List_of_genes_with_gene_expression_enriched_in_specific_brain_cell_types
Caption: genes, 210 astrocyte-enriched genes, 323 microglia-enriched genes, 111 oligodendrocyte-enriched genes, and 29 endothelial-enriched genes (**Supplementary Table 7**)  Click here for additional data file

Genes (585): ABCA8 ABL1 ACAT1 ACLY ACO2 ACOT7 ACP1 ACP2 ACTR3 ADAM23 ADARB1 ADD2 ADH5 AFF2 AFG3L2 AGTR1 AIMP2 AKAP12 AKAP6 ALAS1 ALDH1A1 AMPD2 AMPH ANOS1 AP3B2 AP3M2 APAF1 APBA3 APEX1 ARL1 ARPC1A ARPC5L ASAH1 ASH2L ASMTL ATF4 ATP1A1 ATP5F1B ATP5MC1 ATP5MC3 ATP5PO ATP6V0E2 ATP6V1A ATP6V1B2 ATP6V1C1 ATP6V1D ATP6V1E1 ATP6V1F ATP6V1G1 ATP8A2 ATP8B1 ATXN10 AUH AZIN1 B4GAT1 BABAM2 BASP1 BAZ1A BCAS2 BCAT1 BCL2 BCL6 BPGM BRD3OS CABIN1 CACFD1 CACNA2D2 CACNB3 CALB1 CALD1 CAMK2B CAP2 CAPN2 CARS1 CBFA2T2 CBLN1 CBS CCDC6 CCNH CD22 CDC123 CDC27 CDC42 CDC42SE1 CDH10 CDH2 CDIPT CDK14 CDKN1C CDKN2C CDO1 CEND1 CES2 CETN2 CHCHD2 CHGA CHGB CHL1 CHN1 CHN2 CHORDC1 CHRNB3 CHST1 CIRBP CLGN CLK1 CMAS CNOT2 CNPPD1 COL5A3 COPS3 COPS4 COPS7A COPS8 COX7A2L COX7B CPQ CRAT CREBBP CRMP1 CRY1 CRYAB CRYZL1 CSNK1D CSTF3 CTDSP2 CTNNAL1 CXXC1 CYB5R1 DAPP1 DCLK1 DCTN2 DCTN3 DCTN6 DDC DDX1 DDX17 DDX25 DDX42 DHFR DIABLO DLD DLK1 DMPK DMTN DNAJC12 DNM1 DNM1L DOCK1 DRG1 DUSP6 DYNC1I1 DYNC1LI1 DYNLT3 EIF2B3 EIF3K EN1 ENO2 ENTPD4 ENTR1 ERBIN F8 FABP5 FABP7 FARSA FBXL7 FBXW4 FGF13 FIBP FKBP1B FLT1 FUCA1 G3BP2 GABBR2 GALT GAP43 GARS1 GBE1 GBF1 GCH1 GCLM GET1 GFPT1 GHITM GLO1 GLRB GNAL GNAO1 GNAS GNG3 GOT1 GOT2 GPS2 GPX3 GRIA1 GSS GSTA4 GSTO1 GUCY1B1 GYG1 H2BC5 HARS1 HBP1 HK1 HMG20A HMG20B HMGCR HMGCS1 HPCAL4 HPRT1 HS2ST1 HSPA13 IDH3B IDI1 IDS IGSF1 IL17RB IMMT INA INPP4A INPP4B INSR ITPK1 ITPR1 KAT2A KAT6A KATNB1 KCNJ2 KIF2A KIF3A KIF3C KIFAP3 KLC1 KLHL2 KPNA2 L1CAM LAPTM4B LBR LHPP LIN7B LMO3 LPP LRP2 MAD2L1 MAFF MAGED1 MAGED2 MAML1 MAP2 MAP4K4 MAPK10 MAPK8IP2 MAPK9 MAPKAPK2 MCF2 MDH1 MDH2 ME1 ME2 ME3 MED4 MEIS2 MKNK2 MKRN1 MMD MOAP1 MPP1 MPPED2 MRPS15 MRPS35 MRPS7 MSH2 MSX1 MTCH2 MTX2 MUTYH MX1 MYG1 MYL12B MYOT NACA NAP1L2 NBEA NCAPG NDEL1 NDFIP1 NDN NDRG4 NDUFA10 NDUFA2 NDUFA3 NDUFA5 NDUFA9 NDUFAB1 NDUFB1 NDUFB5 NDUFB6 NDUFS1 NDUFV2 NEDD8 NEDD9 NEFH NEFL NEFM NELL2 NHLH2 NIPSNAP1 NIT2 NLK NME1 NME5 NNT NPTN NR4A2 NSF NSG1 NSG2 NUPR1 NXF1 OCRL OLFM1 OPHN1 OPTN ORC3 ORC5 OSBP OXCT1 PABPN1 PAIP1 PALM2AKAP2 PAM PATZ1 PBLD PCCB PCDH8 PCF11 PCMT1 PCSK1 PCSK2 PDCD2 PDGFA PDHB PDHX PDXK PELI1 PEX11B PFDN4 PFKM PFKP PFN2 PIAS4 PIK3R3 PIP5K1B PITPNA PKD1 PKD2 PLAA PLAAT1 PLCB4 PLOD3 PNMA2 PNRC1 POLR1B POLR2C POLR2K POLR3C POP4 PPM1D PPME1 PPP1R2 PPP2CA PPP2R2B PPP2R3A PPP2R5D PRKAR2B PRP4K PRPS1 PSMA1 PSMA3 PSMA5 PSMB1 PSMB4 PSMB5 PSMB7 PSMC1 PSMC6 PSMD1 PSMD11 PSMD12 PSMD14 PSMD2 PSMD4 PSMD8 PSME3 PSMG1 PTBP2 PTDSS1 PTPRK PTPRN2 PTS PWP1 PYGL PYROXD1 QPCT RAB11A RAB2A RAB6B RAF1 RALB RAN RANBP9 RAP1GAP RAP1GDS1 RAPGEF5 RBFOX2 RBKS RBL2 RBM6 RBP1 RCAN2 RCN2 RELA RELN REPIN1 RER1 RET RGL2 RGS4 RGS7 RING1 RIT2 RNF14 RNMT RO60 RPL38 RPP40 RPS16 RPS6KA1 RRAS2 RTCA RTN1 RUNDC3A SC5D SCAMP1 SCARB1 SCFD1 SCG2 SCG3 SCG5 SCN3B SEM1 SEZ6L SGSH SH3BP4 SHOC2 SIRT2 SIRT7 SKIC8 SLC12A5 SLC18A2 SLC1A1 SLC1A4 SLC25A12 SLC25A32 SLC25A4 SLC30A9 SLC35E3 SLC38A2 SLC5A3 SLC6A3 SLC7A8 SLC9A6 SLCO3A1 SLCO4A1 SLIT1 SMARCA4 SMARCC1 SMC1A SNAP23 SNAP25 SNAPC5 SNCA SNX10 SNX4 SOS2 SPA17 SPAG7 SPHK2 SPINT2 SPRY2 SRD5A1 SRP19 SRP72 SRPK2 SRPRB SRRT SRSF11 ST6GALNAC5 STAM STAT1 STAU2 STK38 STMN2 STRAP STX18 STXBP1 SUB1 SUCLA2 SULT4A1 SYNGR1 SYNGR3 SYNJ1 SYT1 TAC1 TACO1 TAF4 TAGLN3 TBCE TCEA2 TCF12 TCF7 TCOF1 TENM1 TERF2IP TGFB3 TGIF1 TGM2 THRA THY1 TIMM10 TIMM10B TIMM17A TIMM8B TM2D1 TM7SF2 TNKS2 TNS1 TOR1A TPBG TRAP1 TRAPPC2L TRIM36 TRPS1 TRPV2 TSPAN13 TTC1 TUBB3 TUBB4B TUSC2 TXNDC9 TXNL4A UBE2N UBE2V2 UBXN8 UCHL1 UGP2 UIMC1 UQCRC1 UROD UROS USP14 USP9X VAMP4 VAV3 VBP1 VCAN VDAC3 VPS33B VPS4B VPS54 VSNL1 VWA5A WBP11 XK XPC YWHAZ ZBTB18 ZIC1 ZMYM4 ZNF143 ZNF226 ZNF302 ZRSR2 ZW10 ZWINT
Column: Table_2.XLSX-Sheet1-Supplementary_Table_2_List_of_all_differentially_expressed_genes_in_the_substantia_nigra_of_Parkinson_s_disease_from_meta-analysis
Caption: 586 common DEGs were targeted for use in the subsequent analyses (Figure 1 and **Supplementary Table 2**)  Click here for additional data file

Paper: PMC7775392
